Source: Rummagene, which extracts columns of genes from supplementary tables. Genes are given as human symbols even where the study used another organism, and not in the table's order.

Genes (28): JUNB, IL1B, PTX3, PLAUR, IL2, IL2RA, TNFRSF9, SERPINB2, CCL4, MMP15, CXCL8, BIRC3, CCL5, IL16, CXCR4, CXCL10, ICAM1, NFKBIA, NFKBIZ, IL1R2, TNF, SOCS1, IL1A, IFNG, CSF2, SOD2, MMP14, IL6
Column: NIHMS1563620-supplement-2.xlsx-Sheet1-Supplemental_Table_1_Specific_gene-sets_analyzed_related_to_Figures_3_and_4
Caption: At peak viremia (2 weeks pi), proinflammatory genes (**Table S1**)

Genes (34): ZC3HAV1L, IFITM3, APOBEC3B, SAMHD1, APOBEC3F, APOBEC3C, APOBEC3A, MX2, IFITM2, RSAD2, HERC5, APOBEC3H, IFIT5, SERINC5, RNASEL, SERINC3, CH25H, IFIT2, LGALS3BP, TRIM5, IFIT3, BST2, EIF2AK2, IFIT1, IFITM1, ISG15, IFI16, GBP5, TRIM28, APOBEC3D, APOBEC3G, OAS1, MX1, SLFN11
Column: NIHMS1563620-supplement-2.xlsx-Sheet1-Unnamed_1
Caption: At peak viremia (2 weeks pi), proinflammatory genes (**Table S1**)

Genes (102): CXCR5, VCAM1, IL1RN, PLCD1, HMOX1, BCL2, NOD2, IL1A, F3, ALOX12B, IRF4, OPRM1, MYC, ENG, CCL15, IL15RA, CXCL5, KLK3, BCL2A1, CCR5, ICAM1, NQO1, TNF, CD48, LTB, IL11, CCND1, TFPI2, VIM, STAT5A, LTA, NFKBIA, BDKRB1, IRF7, CSF1, IL2RA, TAP1, CRP, TGM2, CSF3, IL1B, VEGFC, APOC3, SCNN1A, NFKB2, TNC, ELF3, NOS2, CD3G, NR4A2, BCL2L1, CXCL8, IFNB1, IL6, TNFRSF9, SOD2, SLC2A5, TPMT, B2M, FAS, CCL5, PSMA2, MMP9, CR2, TACR1, CD69, IER3, TP53, CD80, CD40, PTAFR, IRF1, CD44, CSF2, IRF2, BCL3, GSTP1, CCL11, S100A6, PTGS2, PTX3, TNFAIP3, RELB, IL9, CCR7, IL2, CD209, IL13, CD74, SELE, IL15, CD83, PDGFB, CD40LG, PLAU, CCL2, SELP, FASLG, NFKB1, DEFB4A, AGER, PSMB9
Column: NIHMS1563620-supplement-2.xlsx-Sheet1-Unnamed_2
Caption: At peak viremia (2 weeks pi), proinflammatory genes (**Table S1**)

Genes (37): MAP2K3, CD14, IKBKB, TAB1, TLR3, RELA, JUN, CHUK, IRAK1, EIF2AK2, MAP3K14, TLR7, TAB2, TLR9, TLR6, PGLYRP1, PPARA, MAP3K1, MAPK8, ECSIT, ELK1, MAP2K4, MAP2K6, TIRAP, TLR4, TLR2, MAP3K7, NFKBIA, IKBKG, FOS, MAPK14, TRAF6, TOLLIP, LY96, MYD88, NFKB1, TLR10
Column: NIHMS1563620-supplement-2.xlsx-Sheet1-Unnamed_3
Caption: At peak viremia (2 weeks pi), proinflammatory genes (**Table S1**)

Paper: PMC7052273
